Paper: PMC12463696
Gene lists read by software from the paper's tables and supplementary files (Rummagene). Names were converted to human gene symbols, whatever the organism studied; row order is not kept.

Column: UEG2-13-1155.nxml-TABLE_2-Gene_name
Genes (54): ANXA3, ACE2, S100A9, MPO, LRG1, SI, CHI3L1, KRT1, KRT9, TFF2, DMBT1, MMP9, LCP1, MMP8, MUC5B, KRT10, CD177, PRSS2, LTF, TKT, CPA1, TIMP1, ATRN, MGAM, ENPP2, KRT5, KRT2, VWF, MEP1A, LGALS3BP, MUC2, MUC5AC, POSTN, MYH9, ORM1, HSPG2, SERPINA7, LCN2, FLNA, KRT6A, LYZ, DYSF, VIM, S100A8, FCGBP, SERPINB1, ACTN1, BPI, PIGR, PLTP, GGT1, FTH1, CST1, EPX

Column: UEG2-13-1155.nxml-TABLE_3-Gene_symbol
Genes (48): LAMC2, SCTR, ISLR, MMP11, S100A6, TMSB10, VCAN, AGRN, TOP6BL, HNF1B, PROM1, LAMB3, CTSC, ELF3, ITPR3, FAP, UBD, POSTN, MYO1D, LAMA5, ASNS, GSTP1, LGALS3, COL1A1, ATP1A1, CD151, DBN1, KRT23, KRT8, SLC12A2, ALDOA, EHF, SOX4, PDLIM7, TMEM184B, COL3A1, ADGRG1, ITGAV, WWC1, SERPINH1, PCLAF, SPP1, FNBP1L, MPZL1, COL1A2, DCDC2, RUNX1, H2AC18

Column: UEG2-13-1155-s001.pdf-0-Gene
Genes (18): HAMP, C9, RBP4, TTR, SERPINC1, TF, APOC3, CYP4A11, HPX, PLG, KNG1, AGXT, F9, HSD17B6, APOF, AHSG, CPS1, TAT

Column: UEG2-13-1155-s001.pdf-3-APOA2
Genes (14): APOA1, SLC13A5, FGG, FGL1, CYP2A6, SLC10A1, HP, CYP8B1, C6, ADH1B, ALDOB, UGT2B7, SLC2A2, MT1G

Column: UEG2-13-1155-s001.pdf-5-UPB1
Genes (16): HPR, OTC, SDS, SERPIND1, FMO3, FGA, ADH1A, MAT1A, G6PC1, ACSM2B, MBL2, UGT2B11, APOA5, CPB2, SERPINF2, ORM1

Column: UEG2-13-1155-s001.pdf-6-MT1M
Genes (19): MT1X, TFR2, AMDHD1, MTTP, GBA3, CTH, HJV, SLC25A18, SHMT1, FETUB, DCXR, SLC47A1, MASP2, FOSB, FBP1, APOC1, SLC22A7, ANG, FTCD

Column: UEG2-13-1155-s001.pdf-7-Unnamed_0
Genes (19): PSAT1, MGST1, PXMP2, ASPDH, GAMT, HAO2, F11, ALPL, SHBG, TMEM176A, MT1H, CIDEB, GATM, CYP2J2, PCK2, EHHADH, HGD, MT2A, PKLR

Column: UEG2-13-1155-s001.pdf-8-KHK
Genes (16): GAS2, CRAT, ASS1, ACAA2, DBH, FOS, CXCL12, CNTFR, ZBTB16, KCNN2, CYP3A5, CMBL, SPRYD4, SLC39A14, GPER1, BDH1
